Paper: PMC4558860 (part 2 of 2)
Source: Rummagene, which extracts columns of genes from supplementary tables. Genes are given as human symbols even where the study used another organism, and not in the table's order.

Column: supp_evv142_TableS9.xlsx-Rhesus-Putative_parental_gene
Caption: Supplementary Data
Genes (1409): ARPC3 GRPEL1 WASF3 MAPRE1 RBM43 ZDHHC6 DONSON CEP70 GNL3L NUTF2 VLDLR BIRC2 ZNF169 MFF PSMB1 LARP1B UQCR11 PSMD7 KYNU MAP2K4 AGGF1 SLC25A3 CEP57 PPIG PTGR1 COXFA4 PSMD4 TSR1 ACSL3 ACTN2 CUL2 DNAJC14 EXOC7 MTX2 ARL6IP6 SDCBP HDHD2 RUNDC1 ZCCHC7 UQCRC2 FKTN SSNA1 ATP2B1 PARK7 PNKD EXOSC8 NSMAF SRP72 EIF3L CIAPIN1 MATR3 CTDSPL2 CDH18 TADA1 PDE7A CAB39 DLAT SIRT5 YBX1 ZNF652 HSP90AB1 MAGEA2 TM2D3 RDX RBM15 NAPG SSBP1 KLHL12 NUDCD2 SPINT1 PSMD12 TFB2M TUBB2A OCIAD2 PDCD5 OFD1 PNPLA8 SUDS3 ATP5F1B TMEM184C HSPB1 IFIT1 POLE2 ATP6V1D ACTN4 FMN2 PHF10 SCOC SENP3 SHQ1 NKAP NDUFV2 ATF4 RNF13 PDCD10 ATP6V1B2 BRCC3 LAMTOR5 CENPN APOH TCL1B EZR UHRF2 MRPL23 NFYC ZXDA SQSTM1 NOP58 PSMC1 TBC1D23 RBPJ MFSD1 MRPL18 RPL37A DDX5 COIL ABI1 LSM6 SAP18 ZNF440 CCNG1 NLRP2 PI4K2A RCN1 MAP7 HIGD2A GMFB DDX24 NFKB2 ARMC1 RPL19 RBM17 ZFAND1 WDR45 HINT1 PRR3 ZNF595 SLC41A2 ACTG1 CRTC2 DNAJC15 MRPL10 IBTK MYT1L POLR2K PCDHA6 DAZAP2 SYCP3 TSN DEPDC1 NFU1 GPHRB RBM4 UAP1 PFDN4 MEF2B TERF2IP SET NIF3L1 RBM4B TARDBP COMMD6 TRIP11 CTBP2 HNRNPDL LIMS2 NCOA4 PPP2R2D EEF1B2 EIF2S2 SNW1 ADH5 ZNF280D FLT1 SLC25A1 TRAPPC2L CLIC4 RALA PSMD10 KPNA2 CDON PARL ATP5MG GOLGA5 DCUN1D3 MTHFD1L ZNF431 CRABP2 NSA2 HSPA5 EIF3I ANKRD11 CRADD UBE3A PSME2 FAM20B ARHGAP17 ERO1A DNAJC24 ZNF93 DUSP3 EXOSC2 CHM IMPA1 KLHL13 SINHCAF DPH3 TRAIP RAB1A SLC66A3 LNX1 SEC61B PCNP CHIC2 SEC14L1 RAET1E AP3M2 IPO7 PLK1 BIN2 THUMPD3 SERPINH1 HSP90B1 CHMP5 ZFAND5 ENY2 NCAPG COQ7 SHC1 RPS25 ATP5MC3 UBFD1 BCAS4 SF3B4 TOX4 SF3A3 USE1 MRPS10 PTCD3 USP5 KPNB1 PAFAH1B3 RAB13 NUDT5 GTF2A2 PRAMEF10 IFITM3 SCYL2 VPS26A CHMP1A IGBP1 FAM8A1 GPI PTPRD PLS1 PARP1 WBP11 WASF1 SMYD3 COBL CRLF3 MRPL15 TAS2R46 GTF2F2 TSEN2 GTF2H1 HNRNPM ARAF PGAM5 ZNF341 SNRNP40 SERBP1 BET1 AGAP1 POLB MAP2K1 RPL24 PLP2 ENO1 DDX19B PINK1 THRAP3 CAPRIN1 XPO6 ZNHIT1 SLC35A4 ALYREF AIFM1 CHAF1B DTWD2 HADHA ATP5F1E TRPM2 SPIC MARK2 YTHDF1 SDHB RRAGB ZNF532 RRN3 VBP1 MPC2 TOR1B PSMD14 ZBTB35 ATP6AP2 INTS6 ABHD4 PTTG1 CEP164 BZW1 PSMA2 ACTL6A RPS3 COPS3 CCND3 SMN1 CA14 ZC3H14 CCT7 ATP6V1A DDX43 MSMO1 PCDHA11 DTX2 HNRNPL SCG5 VPS33A RAD17 TMEM161B CCNI ADA MTAP MTRF1L TNPO1 SALL4 RBM3 FTO ABCF2 TRIM68 HSF2 YES1 DCAF6 USP15 FH SEC24A KRTAP10-3 PSMB5 ZNF141 PIN4 TNRC18 NRBF2 RFC3 RPL7A MSRB1 MRPL2 CLK3 NDUFS8 CROCC ACTR2 MRPS18B GPD2 IGF2BP2 ZNF106 HNRNPH1 CTSL SDCBP2 GLUD1 TTC39C CDK8 EIF4E2 SELENOK PRELID2 PRKACA FLNB LDHB PNPT1 OXCT1 LRRC8B CSDE1 FUCA1 ZBTB45 LRRC34 LYPLA1 MIA2 ATP5PO ORMDL1 REXO1 RHBDF2 CDK4 PPM1A SARAF MRPS21 CNN3 CCNT2 SAT1 TRMT1 ATP1A3 CRYGA LDHA POGLUT2 RNF126 RC3H2 SDHD ELL2 HSPD1 LAMP1 ST6GAL1 RAC2 SRD5A3 DUT ITPK1 ACTC1 SUGP1 DAP3 HNRNPK CDC37 EXOSC3 SPOPL STAR C1GALT1 RSRC1 METAP2 DCTN6 SNX5 NDUFB10 PINX1 VPS36 CRYGC DNAJB6 EIF4E3 DAPK2 PPP1R1A TIMM8B PAAF1 UNG SPA17 ATMIN CASP3 SPOP UQCRQ CRYZ PPIL4 GATAD2A WTAP EXOG QRSL1 VAC14 PANK3 MRPS24 TLK1 PCBP2 STAMBPL1 TMEM50B LSM14A HMGN2 TRAPPC2 TOB2 SEC31A PRICKLE1 ATXN2L RARS1 NDUFAB1 SSR3 PPP4R2 TERF1 FXR1 NARS1 PFDN1 RYK CDCA7 TCOF1 ABT1 TRMT11 SKP2 WASHC3 PCDHB10 RABGGTB TUBA8 MRE11 NDUFS5 MRPL37 KIF3A AZI2 SLC25A39 YWHAB CAPZA1 RBM5 TMPO KDM4B ZRANB2 PDSS1 CHCHD1 SGCE KMT5A LEO1 TMCC1 ME2 PSMC5 TOP2A NXF3 CCT5 RUFY3 RPSA CCDC107 ATP1B1 FBXO3 SP3 SMARCE1 ILF2 COG5 PAGE5 ZCCHC9 TGFBR1 MOCS2 MT1E CCSER2 BRI3 ZFYVE9 TPMT RBM38 MEF2A UTP6 GLRX3 ZNF561 LRRC37A3 MAPDA CAP1 GDI2 TCEA1 WEE2 RBBP4 NHP2 FBXO38 TRRAP GSTM2 CDC7 RBMX GPAA1 RWDD2B MRPL58 PIGU IL6R CD164 CCNE1 ARRDC3 GALNT11 ZNF148 NAB1 GLMN SPATA20 SIDT2 BEX2 HSPA8 DFFA LSM5 RRM2 LRRC59 PAIP1 AIMP1 NUDT2 FBXW2 FARSB FGF13 BLOC1S6 MRPS17 ITGA3 SLC16A1 PKM LUC7L3 NNAT PFN1 SYT14 NUDT21 LSM2 CD53 RPS11 ATG4A HSP90AA1 HBS1L YWHAQ EPHA2 TRIM38 MAT2A EPN2 ARPC1B WDR43 ZCRB1 TSLIG1 RPS9 TXNL1 FAM117A MRPS18C STK24 RIOK2 PGAM1 PEBP1 PSMD2 RBBP9 GLYR1 GABARAP NIN DPP3 TCP1 VEZT GNAQ TDRD1 PCMTD1 TRIP4 RNF181 AKR1D1 PNLIPRP2 CYTH1 AKAP8 SUGT1 RPA1 HNRNPH2 AK2 HADHB ERP29 MRPL39 UBE2W EPN1 SNRPC PIGC HOMER2 TOMM22 TFG FKBP3 ACOT7 ANP32A GINS2 SLC16A14 SNRPB STRADB DCAF4 FBXW4 LRRFIP2 SLC31A1 GNAS POLH NEK8 MYCBP EIF4A2 HSPA9 DYNLT3 RBMX2 BTN2A2 ICE2 EIF2A CDK7 SUCLA2 ACO2 KGD4 PPCS PRDX3 CFAP53 UBE2F TTC7B EIF1B TIMM8A MT2A FXN RPS21 USP13 SNX7 PCNA SMNDC1 HNRNPR PPP4R3B PRMT5 CAMLG DENND3 CCNJ GNPAT BRWD1 TIMM17A ANP32B KLHDC4 B3GNT7 CDC42 ARL6IP1 POU5F1 ZAR1 IMMP1L SEC61A1 DNAJC1 PER3 ATP5F1A KPNA7 NDUFB11 NT5DC1 THAP12 SENP6 MRPS33 DDX50 SEC13 SLC25A12 PNO1 PPP1R11 CRYGB UFM1 PPFIBP1 RAP1B ARL4A PGK1 ARF4 SOD1 NDUFA5 EPB41L5 ZNF92 DIAPH2 SF3B6 MRPS16 FOXI2 CDK1 SLC12A9 RSL1D1 AZIN1 NDUFS2 PRELID1 MRPL14 FHL1 TUBA4A CBLL1 ZNF19 MYH6 EED KPNA4 MDK AKR1B1 AURKA MAX EIF4EBP1 NEIL2 RPL38 ANAPC10 SSX2IP E2F4 OSBPL9 UBA52 PDK1 GDA NFYB ITFG2 USP7 HTR3A MND1 DENND2C RPL28 RPAP2 TMBIM6 MORF4L2 RPA3 DSE TVP23B RAB5A BTBD7 TMEM208 GOT2 NMD3 IFRD2 TARBP2 KLF3 PABPC4 LONRF1 PCMT1 GAPDH CCNB1IP1 TMEM14B WDR4 MTFR1 RPL13A TNPO3 EML6 EGLN1 MSL3 TOMM20 CCT6A SECISBP2 ODC1 HSD17B4 CARS2 FBL ROCK1 CUL1 SNRPB2 ZNF655 KDM3A METAP1 GGCT MAP1LC3C ANKRD33B GTF2E1 MRTO4 CABYR TPM2 BDP1 PRCP NEK4 TTC3 SMS ACTR3 PRDX2 CLTA MRS2 PSMB3 MAPT NT5DC2 EEF1E1 HMGCS1 CLNS1A CHN1 TAF11 HNF4G ORC3 SVIP PHB1 SYPL1 EPCAM IFITM1 SNRNP200 NCKAP1 RAB31 TPT1 TMF1 IARS2 VDAC1 HAUS1 NAMPT PDLIM1 SNAI1 FABP7 TYRO3 ATP5PF NTAN1 CHCHD2 RAF1 ABCG2 FBXW11 CHCHD4 BMPR1A AMD1 MOSPD1 SRI GCDH ANXA2 RWDD1 DFFB METTL15 RFC1 ACTR3B NCAPD2 VIM CCDC86 GNA11 IDH3A SRM PRKRA MRM3 RUVBL2 DDX6 KCTD9 DHX9 FNTA TTC14 RNF182 PIGA ST13 MTCH2 PTCD1 PPA2 RPF2 EIF2AK1 RNASET2 RGS10 LSM3 GLRX LARP4 ATP7B MRPL32 CLDN7 CCR2 PES1 ZSWIM5 DRG1 DKKL1 STRAP ZBTB33 SLC25A14 RACGAP1 GCAT LIMK2 ZNF770 ANKRD49 BAG4 RPL23 MRPS18A HNRNPD RPS20 AP3S1 DNAJC7 IQCF1 NOCT PPIH SLC2A13 MRPS7 TUBA3C FAF2 RNF11 PYCR2 ATF7IP2 ACCSL SMARCA5 PRPS2 FER HAUS6 ZFP91 CANT1 DLGAP4 WEE1 DNAJC5 RLIM APOOL PRDX6 SUMO1 NDUFA9 CDK2AP1 MRPS25 KRT18 IDH1 DOCK1 TUBE1 TCERG1 ZNF587 NFE2L3 INA UBA2 BEND3 UPF3B KPNA6 SLC25A13 VAMP5 TEAD1 ZNF181 ATF1 SYNJ2BP KARS1 ARL2BP NDUFAF2 STK33 TSPAN12 TBC1D12 PEX5 ELOA FECH GNAT2 HNRNPAB TFDP1 OAZ1 TBXT GALNT1 RPS13 USP10 NCOA6 CSNK1G3 RNASEH1 ESF1 TFAM PERP BAG1 GLUL FOXO1 AFF4 RPE AMT ZNF681 TPI1 MAT2B EIF3E SELENOT KRAS DPY19L4 DNAJC2 NUP35 NAP1L4 ATP5PB REG1A ASNS SNX2 RRBP1 PTPN4 PFDN5 ETNK1 TBCB ZNF267 SPR DOK1 DDX21 MAGEB6 ARG2 EIF2S3 ELF2 TKTL1 MLF2 KRR1 CSRP2 KLF17 KLF8 ZNF43 POLR2C RALBP1 EEF2 SRPK1 TMEM185A ZNF248 RAP1A MRPS11 LXN HEMK2 SPPL3 PUDP TRMT2B TIMM9 CARS1 IFT57 MED9 EIF3F DUS1L NEMP2 PSIP1 GPBP1 AFG3L2 HINT2 NUP43 XRCC6 CDC14B HNRNPH3 MPPE1 WDR77 TXNL4A BRD7 LRRC40 PJA2 PAFAH1B1 CKAP2 RPP40 RAD23B USP21 MYCL ZNF160 BUB3 FUNDC2 PRRC2A MAPK1IP1L ATP6V0E1 THUMPD1 SREK1IP1 STT3A OPHN1 ETS2 ZDHHC20 EXOC2 FKBP8 AMPH ZNF224 MIPEP CMC1 ZEB2 CTNNBL1 BTF3 PPID GNL2 PREB DHFR EIF3M EMP2 DNAJC12 ATAD1 SLC25A20 NEDD8 CDYL ISCA2 SERF2 TMEM39B AGO3 SAP30 SUB1 ABCB10 RNF10 FOXN3 GOLGA2 PATL1 PEF1 SLC25A17 CHCHD3 EBAG9 MRPL40 CRTC1 RCOR2 LARP1 DICER1 POLR2L SMC4 MAN1A2 INPP5F CEP83 LPGAT1 PHAX EIF4G1 HTATSF1 ARMC8 UBN1 GMNN TRAM1 WDR12 MLX CRYBB2 RAB11FIP1 NIFK COX6B1 FABP5 IPO5 TFRC GRPEL2 PIP5K1A OAT EML2 KIF2A TULP3 DENND4A TXNDC12 GSTM3 CLIC1 DBT TSC22D3 NELFE ALDH7A1 AURKB CD2BP2 RIMKLB UTP18 TMEM47 EIF3K SDAD1 SLC35A3 PEPD MRPS15 RNFT1 AKTIP POLD2 PABPC1 MRPS5 JCHAIN KRT8 RAD21 ALG3 SLC25A15 FTH1 MAF1 TOMM40 NOL11 RPS12 AGK KANK1 ZIK1 YKT6 HADH ACTG2 UHRF1 CSNK1A1 UTP14A NETO2 PRPF3 MTHFD1 SNX18 OSTF1 IPMK MED13 LAP3 EEF1A1 STAU2 GTF3A PRPS1 SLC2A3 OLA1 DNMT3A PKP4 GYG1 APOBEC3G TAF1 UBXN2B WBP2 FKBP4 CTNNA1 BOLA3 SALL1 SPCS2 PPP2R5C DSTN CD83 ZNHIT3 STIP1 MTCH1 RFC2 WDR59 BRIX1 SLC9A3 HIGD1A EIF4A3 TTC4 TMX1 RNF19B MYNN NDUFB3 ZNF600 KIF1C PPIP5K2 UQCRB STK16 TUBG1 SCD ZNF528 METTL5 GSTM1 CNOT7 MMADHC ARL1 BLZF1 MTA3 SEPTIN7 KIF4A SSBP2 MKRN1 WHAMM SURF1 MRPL27 CTDSP2 SYT1 DNAJA1 TBCCD1 GNG10 USP22 CTBP1 GBA2 CDK14 USP8 NSFL1C CMTM6 GMCL1 VAX1 API5 SAE1 ATP2A1 NAP1L1 SEPTIN14 ACTA1 UBE2C VPS26C SIRPB1 ZNF639 LRRC2 ATP5MC1 RENBP MRPS31 CCT4 MAPK6 PHF7 CNEP1R1 COQ9 SPATA16 MTDH HNRNPA1 COPS5 ISCU PITPNC1 PYY POLR3D RAB18 NICN1 TAF4B SLAMF6 TRAF4 DDX3X CNIH4 PIN1 KHSRP SHMT1 SRPK2 AHCY ATN1 VDAC3 SLC44A3 GCNT1 CHORDC1 PMPCA DDX55 ANP32E EIF4H HPCAL4 RNF14 PAPOLA CSGALNACT2 ATP5MC2 FCF1 FAR1 DHX29 RNF6 CCNH RAD51AP1 CDK5 BCR PPP1R16A SEPHS1 TAF9 ST3GAL1 FDPS TPRKB CKAP2L BECN1 GUSB WWP1 KRT14 SLC9A7 CGRRF1 PSMA3 SUV39H2 NUCKS1 PDK3 NOL8 PSMC3 PTPN11 SUMO3 C1QTNF9 JPT1 APH1B GOLGA4 IMMT GK3 ABHD14A DDX25 LETM1 IFT80 BTG3 HUWE1 PTBP1 CRB3 TLK2 SRSF6 DNAJC17 SOX17 MCTS1 PSMA1 IMPACT WDR89 MDH1 BRD2 TRNT1 ZDHHC4 SH3GL1 NET1 ABCE1 GPBP1L1 ZNF264 MTMR14 USF1 FLYWCH1 CLPX TMEM183A AKR7A2 SOCS5 ZNF208 VAPB RNF175 PSAT1 MYBPC3 EEF1G MPZL1 FCN1 RNF7 SAMM50 RNPC3 RCBTB2 MED24 UBTF CCDC112 TET1 GLRX5 GNPNAT1 ZNF280C GFOD2 MFN1 LRRFIP1 BTBD10 SNAP23 PDCD2 SLC4A1AP SUCLG2 TUBA1B COMMD3 PPFIA1 HNRNPC TMEM14C STX18 ERBB3 SRSF11 NSD3 MRPL19 ZNF793

Column: supp_evv142_TableS9.xlsx-Squirrel_Monkey-Putative_parental_gene
Caption: Supplementary Data
Genes (2336): EIF2S3 TIMM10B CRADD SLC16A1 GPBP1 TRMT6 AMMECR1L PPIL4 POMP MYO1C ARHGAP20 ERLEC1 CHCHD4 ALKBH6 METTL21A MAEL KRT19 MAP1S NASP DCLRE1A EIF3J GSTO1 ZNF451 PEX5 PRRC2C SLC25A20 CTTNBP2 EIF5A DEK BIRC2 KCTD5 HK2 ATP8B2 COPE RAB18 RPA3 SNRPE NFYB DONSON SNUPN BPHL ISG20L2 PAPSS1 GGCT SLC25A3 NDUFA3 CCT5 HNRNPU METAP1 SNAPC5 TRAPPC6B TRMT11 TRIO GPAT4 XTBD1 RRAS2 CCNH OPTN PDCD2 RPF1 ANTKMT UBE2W PSMB6 SDCBP TECR RANGAP1 BABAM1 RBX1 VPS26B CCT6B PRDX1 CDC42 TYMS PUM3 VAMP4 CNN3 SMC2 PKM RSRC2 RNF5 MAF1 CTDNEP1 PPIE MNAT1 RPS23 VPS37A CEBPZ WDR4 INO80C MRPL48 PHF20L1 LYAR GTF2H5 FAM151A VEZT SLBP ARL8B CLDN7 GPSM3 SSR2 EED DHRS7 UBE2V2 ARRDC3 LDHAL6A SENP6 POLR2D GPN3 SNAPC3 MRPS18C PDHA1 PPP2R2C NSMCE4A TRIP13 MRPL46 PDIA3 TOMM40 CETN2 CAPG GADD45GIP1 EDDM3B SYTL3 JCHAIN POP5 NCBP2 PRC1 CIRSR CENATAC TRAPPC2 ARPC2 FABP5 CSTB COA8 UTP6 NAP1L4 MED22 HADHA NCAPG UBA5 MLX ZNF713 RPL13 GLDN CWC15 MRPS18B ZDHHC1 NBAS ZP2 TNPO3 MDM2 WDSUB1 ABCF2 SMARCD2 RPS9 CHIC2 UBAP2 DPM3 MRPS33 GOLGA2 KLF17 TBC1D16 RBM8A LRR1 HSPA8 RBM23 KIF9 RAF1 SALL4 STK33 PAPLN HTR7 ATP6V0E1 MCUR1 TPD52L2 OCIAD1 RPL29 ANP32B ATP1B1 HMGCS1 HMGN2 CTNND1 MRE11 RPL41 CHCHD10 CLMN UBFD1 HINT2 NUDT21 THEMIS2 CDPF1 PARD6B ATP5MG CLNS1A RBBP4 UBA2 SUB1 RPS3 UTP14A PPIL1 GAMT SNRPC SH3KBP1 AK3 LAD1 HTATSF1 TBC1D31 DENND2B TET1 COPS2 NCOA5 RAB3IP FLOT1 PATL1 DSE PRPS1 WIZ CEP19 STRAP SMPD3 EIF3M RPL12 FER SF3A3 ACSL4 LSM10 ZFYVE9 MRPS9 NCR1 SDHC NSD3 NLRP4 DNAJA1 VPS53 NOP2 PRAP1 SPIRE2 NUF2 DNAJC7 MMP12 UBA3 ZFP91 ABCB8 XPC COTL1 SNX7 TRIP11 POT1 RUVBL2 IFNGR2 PCGF1 UPF3B SVOPL TPM4 PFDN5 RIMKLB MRPS7 STARD3NL PRDX5 SEC11A ENOPH1 CDK8 ARPC5L CRTC1 SLC38A8 NOP53 RALA DHX38 DNAJC11 NUTF2 APBB2 WDR83 NAP1L1 TIMM8A CDC25B SPATA17 UBP1 TRIM24 CD72 NOC3L MATR3 YWHAB NDUFB4 CBX5 DRG2 DIPK1B CAB39 RPS5 RIOK3 ELL2 GRB10 ZNF561 BEX4 SALL1 UTP4 RNF11 GLRX5 TMX2 DUT HMMR DNAJC8 RPS27A CCNP VMA21 CAPZA1 MDH1 MCM6 MTCH2 ORC4 GLRX FCF1 TUBB4B CUL2 RINT1 YIPF6 KHSRP PUM1 FKBP2 DDX3X IDH3G DYNC1LI1 DDX6 LYSET WBP2 HEBP2 TEX2 MIF EIF2B3 BRCC3 EIF3E FUCA1 BRD2 CENPQ PLP2 OXCT1 UBE2Q2 PFKFB3 ARFGAP2 ENY2 DNMT3L CHP1 ZNF805 HSPH1 BBS9 KARS1 ETF1 CCND3 GLYR1 ABCC12 ADORA2B TUBE1 HNRNPH1 SLC25A51 UNC119B EIF1AX CFAP53 ANKRA2 TMEM216 EIF3H HSBP1 COPG1 ANXA2 ASS1 RPL11 SLTM CCNE1 CNTNAP3 PALLD CDK2AP2 NDUFB3 FCGR2B PSMC2 CYSTM1 EPB41L4B SUMO1 IARS2 LYRM7 CRB3 TMEM183A VLDLR CACNA1D GPKOW PDLIM1 WEE2 PPIL2 NDUFV2 ATP6V0D2 SLC75A1 ARPC3 DPY19L4 SMN1 GYG1 NHP2 AIFM1 RGS7BP GALNT11 ICA1 SNX2 ZNF680 LETM1 APEX2 CCNB3 STIMATE EI24 RAD52 HSPE1 NADK2 NUP88 COPZ1 NUP43 TRIP4 PPHLN1 HNRNPA2B1 COIL CCNK ZNF263 GNL3 UAP1 PIN4 PPIG ACOT7 RPL39 EGLN3 PRELID2 LDHA XRCC1 PDCD5 HNRNPUL1 FNBP1 ZNF684 YY1 ICA1L VAMP5 RPS4X CFAP97 CTDSP2 SLC6A6 SUMO2 ITGB1BP1 SIRAL1 AP1AR EML6 CKAP2 DCUN1D3 AGPAT5 CTNNBL1 PCBP3 COL22A1 NDUFA5 MIX23 DDX21 APOBEC3H RRN3 SMUG1 RPS25 TSGA10 PATL2 NDUFA1 VTI1B TSC2 PCNA CCT3 RPS7 MCL1 SLC35A3 ARHGAP15 GSE1 RGS17 FANCI PDE6D LIN52 CNN2 COPS3 LTBP4 TRNT1 PWP1 ATG16L1 RCBTB2 FAM13A NR2F6 SAP18 GGACT SUGP2 PPAT HDAC2 KRTCAP2 ARL6IP6 LYRM2 ESCO2 NT5DC1 DLGAP5 BPNT1 HBS1L ZFAND1 MAD2L1BP SMARCA4 CFDP1 MRPL50 RRBP1 PSMA3 DUS1L KMT5A SUPT3H ZP3 AFF4 RPL32 SLC35E3 HSD17B10 TGFBRAP1 ARHGAP17 MAT2A CABYR LRRC34 CAMLG STMN1 KLHDC2 MYL6 RNF6 DCTN5 NFYC ST3GAL1 UBA52 PRCP ARMCX3 SCFD1 BCLAF1 FECH GPS1 DAZAP2 TDRD7 RSL1D1 ITFG2 NUDT3 MECR STUB1 ANAPC15 SCOC INIP LIG3 MAGOH ANP32E CHMP5 HTR3A SUPT20H RBFA ARHGAP26 NGDN PPP4R3B RAB21 IL6ST PPP2R5C ZC3H11A COPB2 SPAST SNU13 MUC16 IMMP1L PRKAR1A BAP1 UBXN1 ATP5MK TOE1 SNRPB ARMC1 ZNF569 PIN1 NME2 AMZ1 ZNF35 DLD PCNP PIMREG ERGIC2 RBM38 OOEP GDI2 CTDSPL2 CDX1 SAP30BP TCEA2 LRRC57 PEBP1 CDK5 CAMTA1 DDX39A CDK1 EXOSC8 RAB1A CLIP4 MRPS14 NCAPD2 B3GALNT2 EFCAB14 PTPN4 KGD4 LRRC4 FAM89A ABCF3 CDCA5 RPS8 RPS11 ZSCAN9 CLTA NUDT4 UBAC1 PEX7 VDAC1 HSDL2 ZCRB1 ARMC8 MRPL21 AKR1A1 ATP5PB IL6R NFKB2 KLF3 MPHOSPH6 LAGE3 ANLN PRXL2C FAR2 UBE2D4 IFT80 GEMIN8 PGAM1 NMT1 KAT2A HEBP1 RIC8A UBE2I TTC4 TARBP2 UBE2S DBT GPRASP3 PAK2 CPSF1 DZIP1 MBD1 SPINT2 PRKAR2B ADTRP RNF10 NLRP11 SNRPD2 ATP5PO RAD51B RSRC1 CHMP1A LGALS4 ASNS TNFRSF21 DNAJA2 EPHA6 SSR4 GSTM3 POLR2C SBNO1 NABP2 EEF2 PRKAB1 LDHB ARRDC2 RPL17 TCF3 EPHX2 TEX101 TAF11 RAB5A MFAP1 ACBD3 SPIC CERS3 ALG13 ZNF143 SOX7 CISD1 TYW1 RABEPK SSNA1 GET3 IBTK SSX2IP RB1CC1 TRPC3 KIF4A ST6GAL1 CHST10 PFN1 VCF1 ANKRD37 SNF8 SPDYC HSPA5 PEX12 DUSP5 ZZZ3 PDSS2 NCAPG2 SREK1IP1 SDHD PRPF38A HDLBP CRIPT RPL6 CIZ1 LARP7 DLG4 NONO NEDD8 KDM4B XRCC5 TCEAL8 RAB9A SHC1 TMED10 SFXN4 TACC3 MFN1 EMC8 NPM2 RPS14 USP22 GCSH RDX N4BP2L2 ARID4B ACO2 AP2M1 DHX58 ATF7IP2 GAN BTF3 RBM22 SUGP1 OFD1 CDK4 SET PPP1R11 NOP16 STAMBPL1 RAB5B PAPOLA CTNNA1 ITPK1 NCOR1 CD53 BLMH ITGB3BP YEATS4 TUBA4A ANO7 AKAP1 FH NEDD4L RABEP1 C1QBP POLR1F FBXW2 POP4 RARS1 HNF4G CCNI SSR3 CROCC TSEN2 GNAS HNRNPAB FGD5 TPM2 FASN RPS18 ARPC1A LSM5 CS MRPS15 SGCE TMEM35B ESYT3 AMD1 ATE1 PDK3 MSMO1 TMEM167A BEND6 STAM2 PPP2R2A PDCD7 DDIT4L HADHB DDX5 CCT7 REXO1 DYNLT1 COMMD4 ACTG2 IFT20 MEAF6 UBE2C ATP6V1F HSH2D CFAP210 BCAR1 CRTC2 PCOLCE LRRC2 CCDC93 ARHGAP23 HINT3 PSME4 RAD1 PRICKLE1 RAC2 PFDN2 ZNF18 DRC2 TXN ANAPC10 HEXB P2RX4 TPI1 NPL BRAF CDKN3 RNF181 SSBP2 STAU1 TUBG1 BMI1 CHORDC1 AHCY UBQLN1 IFT57 AKT2 UBR4 MRPL27 SRP72 RPL26 ARL14EP RAD18 ADAD1 ATAD1 MARCKSL1 MRPS25 DCPS NUSAP1 NDRG3 CENPN CBX2 KIF22 COPS8 AGAP1 RPAP2 RFC2 RBPMS2 PHTF1 USP7 DOK1 TSSK1B VAMP7 ZFAND2A NR1H2 SLC4A1AP HINT1 RAD51AP1 ERH TFAM HERC1 PHF12 SCAF1 EIF3L FBL NAE1 CCDC50 TAGLN PHAX ESD SLC6A16 PNPLA8 PSMC6 RPL7A SRSF10 ACSL5 RPL9 ARF1 NUFIP2 PYROXD2 AIDA OTUD6B NACA YAP1 VTA1 SLC25A39 TTC29 PSMB3 RPL38 WRN EIF4B NSA2 KIF5B ZCCHC7 STAR SAPCD2 PDAP1 ATG12 XRN2 SLC25A4 FHIT EEF1B2 CYRIB PSME1 MCRS1 ATXN7L3 HNRNPM PCDHA10 ADCY6 CCDC138 EIF2A NXT2 HAX1 PSMA2 WDR18 TM2D1 MOCS1 CDV3 RSL24D1 KRT7 PQBP1 TRMT112 VEZF1 SNX15 DDX24 IER3IP1 IFNA5 UBE2L3 THOC5 GNB1 NRAS NAA40 FEZF2 CHRNA1 NDUFS6 CAP2 UTP18 LIMK2 SRSF3 BRD7 TIMM8B GLUD1 TENT5B METAP2 PSMD1 HHEX MAOB TLE6 BICD2 ATP5ME PAIP1 CCDC88C XPO4 PTTG1 SKA2 GRK6 AP1S2 DNAJC17 MAN1A2 PPP1R8 RPL34 ADIPOR1 ATP5F1A OAT LRIF1 ARHGEF5 THUMPD1 MFSD1 POLR2J CMC4 BEND7 PTCD2 CERS2 RBM6 DDX25 LY6G5B RPL30 MRPS11 HPCAL4 ZNF622 LIMS2 KCTD18 SMARCC1 NEFL PGD GOLGA7 APOBEC3C SEC14L1 VPS29 MDH2 GAR1 DNAJB11 YES1 RNASEH1 SKP1 ADSS2 MZT1 METTL17 CSNK1G2 H3-3B CSTF2 TTL COMMD2 SUPT4H1 PDZD11 ISCA2 TMEM38B HSPB1 ENO3 BIN3 PPP1R7 NOL7 PAF1 RAB40B SMC3 MRPS24 FHL1 MDM4 PDIA4 STT3A TM2D3 USP8 KAT7 TTC22 SMS RBM10 CDK7 UXS1 ALKBH8 TOMM7 TOR1AIP1 SHQ1 PSMD12 ISCU DNAJC9 HNRNPR AK2 BTF3L4 SRSF1 ZNF654 LAMTOR5 ATF4 SNX22 ZNF260 SPPL2A BCCIP DENR MPHOSPH10 PEF1 RPL8 GNG5 TOP2A UTP11 GTF2F2 R3HDM2 CCT2 EWSR1 NUDT19 PSMC5 VPS25 ZNF480 IRF1 TRAF3 PPP1R14B PHGDH NDUFB11 EIF3I METTL16 DNMT3A UFC1 UBN1 FXYD6 KRI1 RPS21 AGGF1 MSANTD2 PJA2 PPWD1 TEAD1 PITRM1 KPNA2 GPATCH8 APEX1 SH3BGR NCK1 MED28 DPH3 LARP4 DAPK2 TRIM38 ATOSB VPS33B TAF9B TRAPPC2L ALDOA DCAF13 SRP14 PCBP2 PRELID1 SAMM50 ATP5PF ATP2A1 RUFY3 GNAI2 NUS1 RRP15 USP12 PAICS BEND3 DDX46 ARG2 C1D EIF3D GXYLT1 RPS27L CDK16 TMPO MANEAL DLGAP4 PLEKHA5 RCN3 FDX1 NPRL3 PHACTR3 PDSS1 SDR42E1 ANKRD12 KLHL13 TMCC1 ODF2 FDXR CORO7 NRDC INTS12 CKB BLOC1S1 VASP RMDN1 ZNF571 OCLN SLC25A13 FTO SLC25A17 DDX59 G3BP1 GRN PPP1R1A STIP1 SLC30A5 NUDCD2 DNM2 DDX39B MAD1L1 NDUFS3 EIF4E GTF3A ETNK1 KLHL5 DDX55 HNRNPK IGBP1 UFSP2 SHMT1 RPA2 SIRT5 HDHD5 PRDX6 RNF19B ATIC RBM17 RPRD1A KRABD1 SEPHS1 EIF5B COMMD6 ATP6AP2 SPTSSA SNRNP40 EIF4A2 RACGAP1 CALM2 SNRPB2 ATP5F1B WDR82 EBAG9 TATDN2 SH3BGRL3 RPS13 SAMD12 COL6A6 RNFT1 KLHDC9 IDNK CEP57 POR EIF3B TMEM128 IPO9 MICU2 RAD17 RPS27 PET100 PPM1J RAB40C ERBIN RNF2 STON1 NFU1 WDR77 PPP6R3 RPS3A TMEM67 ZNF101 ADA ATP5F1C HIVEP1 TARDBP VIM RNF138 CCNC ZMYND19 FASTKD4 NDEL1 GPR176 ARID4A TRRAP SHISA5 PES1 CNOT7 GFUS CIAO2B PARK7 PDE7A PDK1 ALKBH2 LYZ NME7 TSLIG1 PRDX3 WBP2NL RANBP9 VDAC3 GPS2 PRKAR1B HYAL2 UNC5C LSM2 SDHB RPS16 DNAJC2 PPP2CA PNO1 MKRN1 CBX3 THRAP3 AP3M2 POU5F1 POGLUT2 YRDC NCKAP1 SOD1 HADH SMYD3 PTPN1 KIAA1143 NADK LARP1B PRKACA SLC25A1 GPX1 KRT8 PEA15 GLOD4 CBX1 RIIAD1 WASF1 CCNQ PHKB FBLIM1 DERL2 PIR TAF13 HDAC6 SNIP1 CIAPIN1 CASP3 LSM14B RCN2 TRA2A TDRD1 TRAPPC4 ZCCHC9 PHB1 ILF2 MRPL34 ATXN2 HIGD1A CENPU PABPC1L HNRNPH3 PPIH MIS18BP1 MPPE1 EPN1 TNPO1 NANP MAP7D3 RHBDF1 SBF1 PDCD10 BRMS1L RBBP9 CUL4A SAFB2 LSM6 FAM50A SLC25A21 TXNDC15 SACK1B PRMT1 RAB22A RASGRP2 LY6E SDAD1 WTAP GPR153 PCIF1 ZNF106 RMND5A ARPC1B DNMT1 DPRX RALB ZNF789 VKORC1 SLC25A36 CAMSAP3 DNAJA3 CEP83 TUBG2 SPG7 WDR45B TMEM50A NELFA SEMA3E SACS FTH1 RPE RBM41 ZNF217 UBL5 ZBTB32 DSTN GTPBP4 WWP1 EIF1 CAPRIN1 MRFAP1L1 SLC45A4 BRDT CUL3 PRRC2A RALBP1 CAPNS1 KIF2C TRIP12 NARS1 TMEM126A PLIN2 ANKRD49 ZNF652 LUZP4 PERP CD83 RAD21 MTX2 CDK9 RNPS1 GTSE1 PNPLA7 PSMA5 MEF2A ERRFI1 PTPRN SCP2 SQSTM1 ZCCHC10 RBM39 MIPEP ABCB4 CIP2A SAT1 MAX BBIP1 BUD23 IPO7 PIGA ACP1 ICE2 PARL TMEM106B LAMTOR1 LTV1 CSNK1A1 DFFB TRIAP1 ZAR1 BANF1 RBM3 USP39 MOB4 LPAR1 DDX10 SLC25A6 ARF4 KIAA1191 RING1 HSPA9 SYF2 SLC35A5 PLCB2 SRM GOSR2 PHB2 PMPCA E2F3 NDUFAF4 IDI1 ZNF446 PSMB5 VRK1 NAA30 SLC1A5 RBM4 VPS50 PABPN1 L1TD1 PHF5A MTA2 GBA2 UBL4A CALCOCO2 ST6GALNAC4 TSLIG3A EEF2KMT EEF1A1 AKIRIN1 RBM7 TRMT10B PREP LLPH AKIRIN2 MRM3 PCCB THAP12 COQ10B POLR3G RPL18A CALM1 TKTL1 LOXL2 RPL35A RABL3 SPA17 VENTX TCF23 ACD AGO3 GSPT1 ZP4 DTX2 CHMP3 NUP35 SRSF11 FBXL13 SCMH1 TMEM126B RPS6 NAA10 MYL6B SF3B4 TRMT2B TCEAL3 FUNDC2 CARD10 CLIC1 FBXO27 TMEM248 CCNB1 HOMER2 MRPL43 WBP11 CRACD NAA25 LRRFIP2 TMSB15A BAZ1A BCAP31 POLR2K PIGP ARMC6 BAIAP2L1 ZNF207 LSM3 MRPL55 ATG4A RAP1A CLPP RPS24 CARHSP1 MAP3K3 PSMB2 FKBP8 NIPSNAP1 ZSCAN12 SUSD3 RPL36A MRPL35 RAB11A VDAC2 VPS16 LAMTOR3 ORC3 MMD DBF4 TRAPPC1 SCYL2 MMADHC COP1 BZW1 RAP1B ATP6V0C HDAC1 TBCA SEC61G PPP1CC SLC35H1 ESRP1 DDI2 CA5B PCGF5 XPOT TRAP1 PTN BMPR1A KANSL3 ETS2 SMAD5 HSPD1 PHF7 MAPDA AP5M1 CCT4 AIMP1 USF1 SNRPG WDR12 PSMA7 CD2BP2 AGK PSMB10 PPP1R26 ACTC1 NOP56 PRELID3B MAZ KRR1 SORCS2 CLPB TIMCC CALM3 MICOS10 PIGC ORMDL1 FAR1 HNRNPA3 MED4 EHMT2 TMA7 MORF4L2 PRKDC ZDHHC3 NMNAT1 RPP14 CKS1B ARPC4 ARL2BP WEE1 HMGN3 SNAP47 MRM2 PSEN2 PSMD11 RAC1 LAMP1 GHITM DEPTOR USP16 HERC5 UBTF RNF31 ISYNA1 MRPL11 MDC1 TAF4B RDM1 DCUN1D5 OSTC DHX29 PPM1B IFIT1B TPMT G6PD NEK4 POLR2E QKI MEN1 CMC2 MSRB1 TIMM10 PARD3 METTL5 EPS15L1 PSMD14 CELF1 PABPC1 PIGX NOP58 CDC42SE2 XBP1 TAF15 DCAF16 ZAR1L EFEMP2 IGF2BP2 FAM204A CDK2AP1 USP34 BOLA3 DNAJB6 TOMM22 RANBP1 ZNF485 TBC1D10A USP5 MTFMT FARSB UPF1 GTF3C6 ARPC5 PSME2 SART1 ZNF879 SRFBP1 UBXN6 CCNT2 EXOSC3 TRMT44 TAF1C ISCA1 SNW1 GTF2A2 CELA2A MRI1 TBC1D7 MYCBP SARAF HLCS EPS15 BCAS2 SRI AKTIP STX8 IQSEC1 RPL24 YKT6 KLHL12 RNF14 TMEM92 PSME3 SIVA1 CFAP144 ATXN3 PELI1 ME2 MINK1 UCHL3 MEIS2 WDR70 CD63 GPR180 TOR3A EIF4A3 GINS2 CSDE1 MRPS23 CDCA3 RRM1 F2 SHD STBD1 SUV39H2 FKBP3 CAPZB RPL10A APOO FYTTD1 ZC3H14 DDX50 DHODH CTNNAL1 RPL22 DOP1B FAM91A1 MTMR14 ZSCAN5B KHDRBS3 AK4 HMGN4 TCP1 SPR TPT1 PDHX CHTOP IMPACT CLP1 TRAM1 RRM2 CSRP2 PPA1 GOLGA4 FAM9B MRS2 YBX1 PTCD1 EXT2 TFAP2C MTHFD2 KPNB1 CCAR1 EMP2 SUCLG2 LIN37 PEDS1 ATXN2L ATP6V1B2 MCM7 CACYBP CRIP1 POLR2G GRSF1 AKR1B1 ZFP30 EIF2AK1 WDR43 OTX2 DDHD2 U2AF1 SMC4 FIGLA TMX1 CASP6 ST13 PIGF SAR1A ANAPC13 TUBA8 WDR5 ERP44 ZG16 VPS26C FXR1 PRKCH RPS2 CC2D2A KYNU PSIP1 LUC7L3 PTP4A2 HPRT1 UCHL1 SNX5 VEGFD ZDHHC7 USO1 TXN2 RPL21 PGK1 NUDT9 DDX4 FAM162B DNAJC21 TSPAN17 LSM1 TMEM123 CBS TOMM20 RPL7 PRDX2 ADH5 TMF1 GRHPR RPF2 TRIOBP SNX29 VPS28 PSMA1 BECN1 MACROD2 MAPK6 KPNA7 MRTO4 POLR2I STN1 ZNF146 BLOC1S6 KLC1 CMC1 MARK2 CCNJ TUBB CDC20 RIDA RPS15 CRY1 GATC MTHFD1L G3BP2 SNRPD1 ALDH7A1 AKR1D1 WDR1 BET1 ZXDC FIS1 FTL SUN1 ANKDD1B MAP7 MGAT4B NLRP5 PSMD10 SRSF4 DCAF8 SLC41A2 WDR75 DHDDS NOP10 LSM14A NCR3 TCEAL4 U2SURP H3-3A PAFAH1B2 MFF LIN28A ARL5A UNC119 CBFA2T3 MAGOHB FNTB SOX15 RWDD1 BPIFB2 ABHD10 NIT2 TNIP2 LNX1 NIP7 SLC2A13 FBXW11 CAMK2D NDUFAB1 CNOT9 MAP2K2 PPID SSBP1 NDUFAF2 RACK1 ATP6V1E1 HMGN1 DNAI1 PEX1 PLEKHA8 NDUFS5 POLH ATP6V1B1 MIOX HMGB3 DDX43 TIMM23B IKZF5 ARGFX KIF2A UBE2G1 SEC31B MRPS21 DPCD TRAIP TIMM17B BSCL2 TMEM50B UBE2F RAB11FIP5 TTC7B RPL23A BAG1 PTPDC1 PCMTD1 RPLP2 CATSPER2 PLLP CSNK2A1 PCLO ATMIN E2F4 SEC13 RPL37 GMPS PSMA4 PUDP EMG1 ZDHHC2 SMARCE1 CACNA2D3 BRIX1 MYBBP1A RPL26L1 CNDP2 SWAP70 TMBIM4 RCCD1 SETDB1 DDX41 SHROOM3 SPATA16 TFDP1 TOMM6 OSTF1 CDCA8 FOXR1 HP1BP3 TXNL4A NEIL2 STK16 MRPS6 ACTB PRAMEF1 CCDC66 FAM20B MYCL NEFH DUXA ATRAID MTFR2 CD164 PEX16 BUB3 TUFM TMEM160 MYL9 UFM1 GK UBE2T TMEM184C PRPF3 AUP1 ATP1B3 IMPDH1 GNPAT ATG7 NLGN2 NAA20 AP2B1 TSR1 TAC3 WASHC3 RPL14 ITM2B GK5 AP3S1 PGAP2 GABPA SELENOW XAB2 HNRNPD PSMB7 UBAP2L ZNF343 RAB2A FOLR1 COPS7B PRMT7 TP53 MAP1LC3B MYH7 RPS26 STK25 MDK RCC1 PDCL3 TFG MRPL45 PNLIPRP2 YBX2 ATP5PD NECTIN2 MTFR1 GNL3L SPIN1 BCS1L ALG3 SLC35A4 RPL4 CDCA2 TAGLN2 CDH7 MED11 ODC1 MSN PABPC4 PTS EEF1G MRPL37 NDUFB5 SAP30L TMEM98 RPS19 VPS26A CNOT1 MSL3 FDPS TNRC18 TTC33 MRPL39 POLE3 NKAP WIPI2 SNAI1 AZI2 GPATCH4 MPC2 ZNF577 SLC39A4 CDKAL1 SENP3 CCDC112 IPO5 RPS12 FOXK2 RPL28 SFT2D1 XIAP PTGR1 LRRC59 KLF5 RRP36 ANO6 TESC DCAF4 LRRC28 MKI67 ANKRD11 SPC25 ZSWIM5 ATG3 RPL7L1 RPL13A RPL36 VBP1 LXN EIF2S2 TIMM9 PTPN11 CIBAR1 OCIAD2 CHM EPDR1 EIF3K HAUS1 GLRX3 COPS5 RPLP0 PLS1 AKIP1 OGT AARSD1 MRPL49 PMM2 FABP3 MLH1 RBM19 TPRKB DDX19A HSPA14 ROMO1 ARL1 DDB2 ZBTB44 ATP6V1G1 PGRMC1 SACM1L ABCC1 COASY QRSL1 TAFA4 GRPEL2 SDCBP2 SLC25A14 EIF3F RCOR2 POLR3C ACTN4 TSPAN13 SRP19 HAVCR1 SVBP NME4 PAFAH1B1 MAPRE1 MRPL22 ACBD6 INPP5F ACCSL SACK1F BUD31 GNPDA2 AXIN2 EXOG CRYGB AMZ2 HDDC2 CCDC43 RNF38 EZH1 HDGF PDE8B RREB1 TUBGCP4 CAMKMT KCTD9 THUMPD3 RUFY2 LIN9 NDUFA12 ZC3H3 LCA5L ARL4A CCNB2 PARVG LYRM4 LAP3 TMEM230 LMAN2 ITM2C TTK SLC25A15 ENO1 CCT6A NDUFC2 DBI SLC39A1 NECAP2 SYNJ2BP MEA1 RBM43 RPL35 SNRNP200 GPALPP1 POLDIP3 GNL2 PFDN1 RPS20 FBXO28 LPGAT1 ANXA7 SSB PLGRKT NSD2 FBXO3 PEX14 GNPNAT1 BNIP3 NENF GATA3 ARHGEF10L BTBD10 IFT27 DRG1 NIF3L1 MPV17L2 ANKRD26 KPNA4 ACTR6 SF1 MPLKIP HTATIP2 FBXO38 HSD17B12 PRP4K SRSF6 USP21 EMC3 PADI6 PPP1R21 TRIM39 KIFAP3 DYNLT3 PTGES2 MPC1 GABARAPL1 OGFOD1 KRT18 LRRC8B THOC1 RPL10 IFT46 SVIP RBMX2 CADPS PCID2 SIN3A ENSA RRAGB NUP155 PPP2R1A GPHN SIGLEC10 SKP2 RBM15 DYNLL2 CHN1 AMT ZC3H8 RHBDD1 MRPL47 CHCHD2 RBM42 SYCP3 RIPK2 NUP93 KRT15 MRPL2 HMGA1 MFSD12 NPM1 HNRNPA1 PER3 PRKAR2A PA2G4 MTCH1 SPRYD4 ARIH2 ABRAXAS1 RGS10 WBP1L YPEL5 TUSC2 CAP1 RPS28 HSP90B1 TTC3 UNG CBLL1 GAPDH PRXL2A LGMN RAN RAD51 PSAT1 MRPS16 NDUFB2 DNAJB12 ELOC SLC30A6 UBE2D3 VPS13D PREB SPCS2 MEST MRPS18A XRCC6 RAB31 UHRF2 TBPL1 NDUFB9 DCUN1D1 ABI1 ZFAT CLIC4 SKA1 NMRAL1 TPM3 DRC9 HK1 PCP4 ZNF280D NPEPL1 CHCHD1 KHDC3L NDUFA6 RNF214 NSFL1C NLRP13 OSBPL9 RPL3L PSMC1 SURF2 MRPS5 RPL37A RELCH MRPL30 PSKH1 RBM4B RAB5C SRPK2 NAB1 MBD2 RPIA ATF1 SLC9C1 RBM48 HSD17B4 MRPL9 ACTG1 LZIC COMTD1 EIF4ENIF1 IDH1 EOGT
